Paper: PMC12801296
Gene lists read by software from the paper's tables and supplementary files (Rummagene). Names were converted to human gene symbols, whatever the organism studied; row order is not kept.

Column: ic5c05335_si_001.pdf-0-Unnamed_1
Genes (5): RPS19, RPS18, RPS5, FAU, RPS26
